Source: Rummagene, which extracts columns of genes from supplementary tables. Genes are given as human symbols even where the study used another organism, and not in the table's order.

Genes (53): FANCA, ARID1A, BRAF, EME2, DDB1, CCNH, CTNNB1, SACK1D, CDKN2A, BTG2, CCND1, CTSC, RETREG1, ESCO2, DAPK1, ABCB1, DKC1, CCNB1IP1, EMSY, CDH1, FANCD2, DNMT1, ERBB2, CLK2, CPE, ARSD, ERCC2, CDKN1A, CDK12, COL3A1, DICER1, DDIT3, CCNE1, ASPM, DMC1, ERCC5, CPAP, CDC7, ATM, AADAT, DROSHA, CHEK1, CHRNA5, CD44, BMP7, CHEK2, ALDH6A1, AKT1, EXO1, ERCC6, ASF1B, BMPR1A, CDCA7
Column: mmc1.docx-0-S1_Genomic_coordinates_of_the_hotspot_sequencing
Caption: Supplementary S1Genomic coordinates of the hotspot sequencing

Genes (74): POLQ, MRE11, RAD54B, KIF14, FOXL2, METTL3, KCNB1, MME, NCAPD3, POLI, HMGB3, HUS1, MSH2, POLE2, RFC3, MUTYH, LAMC3, NBN, MLH1, GEN1, KRT6B, PIK3CA, RAD23A, FGFR2, MNAT1, MET, LAMB2, FN1, RECQL4, PARP1, NF1, LIG1, HELQ, MLH3, H1-2, NOTCH3, PTEN, SRSF2, RRAGD, RAD23B, POLE, KIF2C, NEIL3, PROS1, RIOK3, RAD51, FOXM1, FOXO3, POLG, POT1, RECQL, SLC25A13, MTBP, LIG4, INSIG1, MRTO4, MSH4, KNTC1, MCM2, RNF8, CDKN2A, HLA-E, RB1, PDGFRB, MYD88, RAD18, PALB2, RAD54L, SMAD4, MTOR, NUP205, PPP2R1A, PINX1, H2BC5
Column: mmc1.docx-1-Unnamed_0
Caption: Supplementary S1Genomic coordinates of the hotspot sequencing

Genes (29): BRIP1, ZBTB43, PCNA, ZEB1, TGFBR2, TERT, XPC, TWIST1, TOP2A, TNFRSF14, STAT2, TXNIP, SPO11, TOP2B, VCAM1, TNKS, ATR, SUMO2, RNF8, YPEL5, XRCC5, LAMC3, TUBB3, SRPK2, TTK, STK11, SUMO1, WDHD1, XRCC1
Column: mmc1.docx-2-Unnamed_0
Caption: Supplementary S1Genomic coordinates of the hotspot sequencing

Paper: PMC6906727
